Paper: PMC5352226
Gene lists read by software from the paper's tables and supplementary files (Rummagene). Names were converted to human gene symbols, whatever the organism studied; row order is not kept.

Column: elife-20488-fig4-data5.xls-tfnames-ADNP
Caption: value. Lists of mouse and human transcription factors are provided (Figure 1—source data 2, **Figure 4—source data 5**)  List of Human Transcription Factors.List of human transcription factors used to cluster and infer lineages for the cortical differentiation tree. List was adapted from (Ben-Porath et al., 2008).DOI: http://dx.doi.org/10.7554/eLife.20488.024
Genes (1450): ZBTB35, BSX, ZNF157, ZNF816, ARGFX, NR2C2, FOXN1, IRF8, LBX2, ZNF567, MEF2B, ZNF341, ZNF678, PITX3, PRRX1, TEAD3, HAND2, GFI1, ASCL1, RXRA, PEG3, SOX2, ZSCAN16, HMG20A, KLF6, RELB, ZNF667, CREB5, ZNF512, TGIF1, MTA2, ZNF596, ZNF337, MAFK, ZNF606, ZNF813, LMX1A, FOXD4L1, ZNF30, ZNF587, PRDM2, CEBPE, ZNF684, ZNF284, ONECUT2, THAP11, SMARCC1, ZNF675, ID2, ZNF597, ZMIZ1, ZNF275, IKZF2, DNAJC1, ZNF708, CARHSP1, DPRX, FIGLA, ZNF407, ZNF619, ZHX3, DMRT3, SP1, PRDM9, TCF12, SOX30, ZBTB7B, INSM2, PAX1, FOXR2, ZBTB8A, THAP1, ZNF16, REST, LHX3, CREB3L1, ZNF783, ZNF557, RFX4, ID1, FOXO4, ZFP90, TRERF1, ZNF138, EHF, ZNF202, ZNF112, ZNF534, ASCL4, ZNF502, JUN, ARID5A, ZNF785, FOXD4L6, ZNF143, GFI1B, STAT6, AFF2, HOXA6, ZNF823, MEIS3, MBD3, FOXL1, HNF4A, FOXN4, ZNF641, ZNF479, PPARA, ZBTB12, TP63, RUNX3, HOXC6, MECP2, ZNF300, ZNF594, HOXC4, ZNF93, ZBTB42, IKZF4, NR4A1, ZNF283, WIZ, BHLHA15, ZNF510, ZNF880, ZNF232, TFDP2, ZBTB44, PRDM1, E2F2, AFF3, PATZ1, ZNF497, ZFHX3, DMBX1, PBX1, ZBTB11, NANOG, NR0B2, UBP1, ZNF841, IRF4, ZNF837, ZNF174, ZNF317, ZNF84, TSHZ1, ZNF461, IRX4, ZNF585A, FOXA3, ZNF536, NFATC2, ZNF532, ZNF429, HES7, ZNF490, ZNF417, SP140, LHX2, MESP1, NFYB, ZSCAN12, TOX, TWIST1, ZNF248, ZNF343, NR3C2, ZNF431, ZKSCAN1, MLXIP, GLI2, ZNF543, NPAS4, FOSB, THRA, STAT4, PAX7, ZKSCAN8, ZNF787, GSX1, YBX1, TWIST2, RAX, FOSL1, ZNF860, DMRTB1, EGR4, KLF4, ZNF784, SNAPC4, SP100, USF3, HOXC10, HIVEP2, TFAP2D, POU5F1, TBX15, PAX4, FOXJ1, AFF1, ZNF3, TSC22D4, ZNF517, CERS5, JUND, KLF3, ZNF649, ZNF81, ZNF540, ZNF41, ZFPM1, HOXC11, NFKB1, ZBTB49, IRF5, ZNF799, SOX1, ERF, TBXT, AIRE, OTX1, TP53, LIN28A, SNAI3, TFAM, GCM1, TBX5, SOX11, USF1, OLIG1, NR2C1, MAFF, MYT1, SIM1, SREBF1, CDX2, TOX3, EGR2, LYL1, HMGA2, ZNF24, GATAD1, ZNF683, ZNF235, ZFP41, SIX1, ATF1, NR5A1, ZNF333, TLX3, ZNF251, PTF1A, ZNF527, ZNF775, ARID3C, HOXB7, STAT1, GTF2IRD1, ZBTB1, ZNF311, ZNF214, HOXA11, SMAD6, PBX4, IRX1, NFIC, ZNF140, GMEB2, ZNF74, ZNF410, ZNF792, HOXC13, ZXDB, SSRP1, NEUROG3, BBX, ZNF680, CCDC169-SOHLH2, ZNF746, EN1, ZNF524, POU6F1, ZNF583, NOBOX, ZNF646, TFEC, TBX4, ZNF2, ZNF217, DNAJC2, PINX1, POU4F3, RFX1, ZFY, VAX1, ZNF772, ZNF611, ZNF222, RHD, ARID4A, ZNF430, HSFX2, BCL11A, HMGB2, ZNF671, MGA, NR1D1, NR1H2, ZNF285, THAP6, HLX, MSGN1, BARHL2, THAP9, RERE, BAZ2A, TCF7, ZNF620, HOXC12, NEUROD6, ZNF8, ATOH7, NKX6-1, ZNF304, ZBTB7A, CREB3L3, GTF2IRD2, NFATC1, BCL11B, MIER3, ZNF687, TFDP3, KLF14, PITX1, ZNF628, VDR, ZNF20, ZNF713, ZNF560, ZNF419, YY2, POU2F1, NFIL3, ZBTB45, ZBTB34, SOX10, ZNF264, PLAGL2, ESX1, GBX1, KDM5B, ZBTB46, TCF7L1, HMX2, FOXK1, ZNF570, TAL1, PAX9, OSR1, KLF10, NFE2L2, ZNF773, MYOD1, TERB1, JDP2, ZNF225, ZNF552, ZNF18, THAP3, TSC22D1, ZNF350, CIC, ZNF281, ZBTB26, ZNF672, ZSCAN31, FOXJ2, ZNF778, HIC1, HOXD8, ZNF449, NPAS3, PAX3, DLX3, ZNF705G, ZNF345, TADA2B, BCL6B, SIX3, ZNF561, THAP7, NOTO, SATB2, ZSCAN5A, DLX2, ZNF707, ZNF483, HOXB13, E4F1, RFX6, ZNF263, ZNF160, MYOG, MAFG, CDC5L, SOHLH1, ZBTB4, HIVEP3, HIVEP1, SMARCC2, FOXL2, CDX4, ZNF709, GSC, DMRTC2, ZNF544, ZNF135, ZNF616, ZNF512B, ZHX2, GLIS3, GLI4, ELF2, ZNF146, TP73, ZNF789, ATF5, ZNF114, ZFP28, ZNF780A, FOXP2, ZNF91, SUB1, EGR1, ST18, SOX21, ZNF347, ZIC3, ZFP1, TBX1, HOXD9, ARID4B, LCOR, ZNF234, FOXM1, SHOX, MEOX1, POU3F4, ZNF780B, ZNF276, TFE3, ZBTB24, TBX21, ZFP69B, ZNF677, ZNF688, MXD1, MAX, ZIC2, ZNF737, TFCP2, KLF9, HMBOX1, SP5, ZEB2, HES4, ESRRG, ZNF32, MAFB, ZBTB32, CAMTA2, UBTF, ZNF692, TOX2, HEYL, CERS6, SATB1, HOXB6, RFX3, HOXD3, KDM5D, ZNF250, HEY1, THAP8, BMAL1, WT1, ZNF48, TAL2, TBX3, RELA, ZNF777, MBD1, PGR, FOXN3, SOX5, MLXIPL, ZNF658, HDX, ZNF808, HSF1, MYF5, ASCL2, ZNF681, KLF11, ZNF432, TFAP4, HOXB8, MYF6, ZNF574, MAFA, ZIC5, MEIS2, ZNF446, SETDB1, ZNF576, SPI1, SP2, TCF3, POU4F1, MYT1L, NR6A1, ZNF662, FOXD4L5, ZNF329, ZNF92, ZNF691, ZNF624, ZNF366, HES3, RCOR1, BHLHE41, ZNF486, ZNF716, KLF8, E2F5, CAMTA1, STAT5A, RBAK, ZNF233, ZBTB43, ZKSCAN3, ZNF335, ZNF141, TULP3, FOXP1, ZNF699, TRPS1, ZKSCAN7, TBX22, DUXA, ESR2, ZNF484, E2F4, KDM5A, ZNF132, ZNF195, ELK4, HOXA2, PROX1, MESP2, MYB, PITX2, ZNF219, DBX2, NEUROD4, ZNF614, ZNF710, EBF1, ZFHX4, ZNF669, TCF4, ELF4, MITF, TCFL5, ZNF181, ZNF101, ZNF7, MYCL, FOXG1, LBX1, CEBPD, CERS2, GATA1, ZNF26, SP3, ZNF134, SOHLH2, TADA2A, ZNF71, ZNF770, TLX2, BHLHE22, SALL1, ZNF415, PRDM8, ZNF90, ZNF836, TGIF2LY, SMAD7, ZNF257, ZIC4, INSM1, ZNF519, MXI1, SCRT2, SOX6, FLI1, ZNF454, ZFP37, LHX8, ONECUT3, EAF2, ARID2, ZNF546, NFKB2, ZNF286A, ZNF705D, REL, ETS2, ZNF418, ZNF331, ZNF169, ZNF358, RCOR3, HOXA13, ELK3, MNT, TOX4, ZNF85, NR1H3, ZNF682, ZNF555, ZNF831, SMAD2, ZNF689, HOXD11, ZBTB2, FOXD3, FOXA2, SOX9, ZNF362, ZNF879, ZNF547, ZBTB14, SETDB2, GATA2, NFATC3, GRHL1, TERF1, ID3, ZBTB18, ZNF280D, ZNF439, FOXH1, SOX15, FOXE3, CEBPA, RFX5, ZNF626, FOXP4, HOXC8, ZNF485, ZNF468, ZNF697, FOXC1, HAND1, ZFTA, RHOXF1, ZFP2, DMRTA2, ZNF367, ZNF25, ETV4, ZFP30, MBD4, UNCX, ZNF43, KLF1, ZBTB33, MLX, ZNF37A, NFYA, SCX, HMGXB3, POU6F2, ZBTB7C, ZKSCAN4, ZNF521, ZKSCAN2, TGIF2LX, MYBL1, VSX1, MIXL1, KLF2, SREBF2, NKX2-1, ATF6B, ZNF213, RNF138, THAP10, FOXN2, TSC22D2, ZFP57, PAX6, ARID5B, ZBTB40, NFYC, SMAD1, HOXA3, ZNF800, REPIN1, ZNF383, FEV, MECOM, GATA4, ZSCAN10, NFIA, ZNF142, FOXJ3, PBX2, GTF3A, ETV5, ZNF77, DLX1, ZNF615, NFX1, ZNF496, ZIK1, EOMES, GZF1, ISL1, YBX3, ZNF70, TERF2, CDIP1, ZNF623, XBP1, ZNF768, PLAG1, NFIX, CREBL2, TBX18, MEOX2, CUX2, ELF3, PBX3, GLIS1, PKNOX1, ZNF154, LHX5, ZNF444, MSX2, ZNF473, ARNT2, VAX2, AP5Z1, ZNF398, ZNF573, TCF7L2, NR2F2, TGIF2, ZNF75A, MEF2A, OTX2, ZBTB37, SALL2, ZNF550, ZNF302, ZNF585B, ZFP69, ZNF821, NR0B1, ARNT, LHX6, IRX5, BHLHE23, HES5, ZFX, BCL6, SRF, THRB, GATA3, ZBTB3, RFX2, MYCN, TCF15, ZNF124, HOXA4, ZNF565, TBX19, CTCF, ZNF420, RXRB, HMGB1, BORCS8-MEF2B, CEBPG, NR2F1, ZBED1, HBP1, TULP2, ZSCAN29, ZNF679, HOXD13, NFE2L1, NFE2, ZNF23, OTP, TFAP2A, NFIB, ZNF644, PAX8, GBX2, ZNF786, SIX6, EGR3, FOXD4L4, ZNF83, ZNF639, DLX6, ZNF579, THAP5, ZNF322, ZNF551, ZNF469, THAP2, ZNF846, PAX2, ZNF391, ZNF451, ZSCAN20, ZNF676, LEUTX, ZNF180, SOX12, FOXD4L3, NPAS2, TBX6, HMX3, GTF2IRD2B, MBD2, SMAD3, ZNF75D, HOXB2, HOXD1, ZNF765, ZNF117, ZSCAN25, ZNF175, ZNF701, SIX2, HMG20B, GSX2, ZBTB47, DLX5, ZNF470, HINFP, KLF15, ZNF296, ETV3, IRF6, SNAI2, ZNF600, SP6, VSX2, ARID3B, ZNF665, SOX3, ZNF226, GTF2I, MXD4, ZNF57, ZBTB21, ARID3A, NRF1, LIN28B, ZNF530, HOXB1, EMX1, FOXI1, ZNF700, LHX9, MYNN, POU3F1, ZNF205, ZNF443, FOSL2, ZNF236, ZNF19, NKX2-6, HOXB3, ZNF396, ALX1, ZNF354A, ZFP14, MSX1, ZNF197, CEBPB, ONECUT1, ZNF586, ZNF627, ETV6, ZNF268, JUNB, HEY2, E2F6, FOXD4, TFEB, ZNF805, ZNF607, SP140L, CSDC2, ZNF526, HSFY1, ZNF621, YY1, FOXF2, NR5A2, OSR2, CRX, SP8, ZNF776, PROP1, ZNF324B, ZNF493, ZNF253, ZNF774, ZNF79, ARID1B, ZNF732, RARG, ZNF875, TFAP2E, ZNF782, PLAGL1, EVX1, ZNF28, ZBTB6, SMAD4, ZNF44, NKX2-8, IKZF3, TSHZ3, RFX8, HOXA9, NEUROG1, ARX, MYBL2, ZNF467, SRY, HIC2, DMTF1, ZSCAN30, SPIC, NKX3-2, ZNF324, ZBTB38, ZNF224, GATA6, ZNF696, CREB3, ZNF558, RHOXF2, RUNX1, HES2, ZNF878, POU4F2, ZNF221, EBF3, ELF1, PRRX2, ZGLP1, RCOR2, NCOR2, ZNF99, DMRT1, NKX6-3, SMARCE1, ZNF98, ZNF408, ZNF736, VTN, NPAS1, SEBOX, SCRT1, ZNF212, PPARD, SP7, SOX4, ATF2, SPDEF, THAP4, FOS, ETV1, ETS1, HNF4G, NR2E1, ATF6, PREB, ZNF814, EBF2, CSDE1, ZBTB17, BAZ2B, ZNF513, ZNF165, ZSCAN21, ZNF674, DDIT3, STAT3, PRDM5, FOXR1, SNAI1, POU2F3, ZNF133, NR1D2, ZNF471, ZNF287, FOXO3, ELK1, ZNF155, HMGB3, TUB, EVX2, ZFP91, PRDM13, ZNF189, ZNF571, BACH1, ZNF416, ZMIZ2, ALX3, ZNF274, RARA, FIZ1, FOXK2, HESX1, ZNF282, ZNF254, PIAS4, HOXC9, ESRRB, LMX1B, NRL, PRDM15, OLIG2, TFAP2B, NKX6-2, TLX1, ZNF613, NFATC4, DRGX, NEUROD2, ZNF584, ZNF630, SOX8, ZNF382, ELF5, HOXD4, PRDM10, ZNF664, KLF5, NR2F6, LHX1, HMX1, NFAT5, HSFY2, PPARG, LHX4, ZNF107, HIF1A, PBRM1, OVOL1, ZNF35, ZSCAN23, ZNF580, SMAD5, RFX7, IRX2, PAX5, ZNF334, PKNOX2, BARHL1, HMGXB4, ZNF705A, PMS1, ZNF425, ZNF500, GABPA, SP4, L3MBTL1, ZNF227, MTA1, ZNF394, MYRF, ZNF652, SP9, HOXA1, KLF16, ZNF229, ZNF566, ZNF572, ZKSCAN5, ZNF184, ZNF69, ZNF445, ISX, ESRRA, KLF17, EN2, HELT, HOXB5, GMEB1, ZNF256, NEUROD1, STAT2, GSC2, RORB, ZNF354C, MXD3, AR, NKX2-5, ZNF610, HSF4, ZNF267, POU1F1, MYSM1, EMX2, ZNF548, SPZ1, ZNF33A, CREM, ZNF506, ZNF740, SOX7, BATF, ZBTB25, TBX10, MYC, HOXB4, SOX13, ZNF441, NR2E3, PRDM6, ZNF528, ZFP62, ZNF266, ZNF10, ZNF223, HES1, FOXD2, ZNF660, E2F7, IRF7, ZFP42, NCOR1, ZNF529, ATF7, GRHL2, L3MBTL4, ZNF844, DBX1, BNC2, E2F1, KDM5C, ZNF492, JARID2, ZNF845, YBX2, SIX5, ZNF491, ZNF564, ZEB1, NHLH2, ASCL3, ZNF34, HNF1A, GLIS2, ZNF136, RORA, DMRTA1, ZNF625, PIAS2, MAZ, CBFB, AHR, BACH2, ZNF211, ZSCAN22, IKZF1, PRDM16, ATOH1, NFE2L3, SP110, KAT7, ZXDC, LITAF, ZNF554, PRDM12, TFDP1, UBTFL1, HHEX, IRF9, FOXI2, ZNF177, ETV7, ZNF668, HOMEZ, ZNF148, ERG, TFCP2L1, ZNF771, PRDM4, ZNF433, HOXD10, ZNF865, ESR1, KLF13, EBF4, ZNF215, FOXB2, ZNF575, SOX14, ZNF582, IRX6, ZNF629, ZSCAN4, HOXA10, ZNF653, IRF1, ZNF76, DLX4, ZIC1, ZBTB41, CUX1, BATF2, MEF2D, MTA3, ZNF319, ZIM3, ZNF541, KLF12, ZNF790, ZBED4, FOXC2, ZNF384, DMRT2, ZNF17, USF2, ZFPM2, ZNF791, E2F8, RAX2, ZNF14, BHLHA9, ZBED3, KLF7, CREB1, AFF4, FEZF1, PIAS3, CLOCK, ATF4, POU3F3, IRF2, NR3C1, ZNF426, HOXA7, FOXS1, HOPX, LCORL, HMGA1, ETV2, RORC, CDX1, HOXB9, OVOL2, ZSCAN18, ZBTB48, ZNF230, IRX3, POU2F2, ZNF442, TEAD1, BMAL2, ZBTB20, PHOX2A, THAP12, NR4A2, ZNF12, SPIB, ZNF711, TEAD2, ZFP82, ZNF354B, ZNF507, FOXE1, ZNF436, VENTX, MTF1, SHOX2, ZIM2, ZNF556, IRF3, PROX2, BARX1, ZNF764, ZNF763, ZNF670, ZNF397, STAT5B, TBR1, ISL2, VEZF1, ZNF33B, ZHX1, IKZF5, HOXC5, GATA5, ZXDA, POU5F1B, ZNF480, AHRR, PDX1, HOXD12, GRHL3, ZNF100, ZNF655, SALL4, SALL3, OLIG3, ZNF292, ATOH8, HOXA5, FOXQ1, ZBTB16, ZNF273, ZNF200, FOXF1, FERD3L, BHLHE40, ZSCAN32, ARID1A, ZNF793, NKX2-4, E2F3, NR1I3, SIX4, GLI3, FOXB1, ZNF423, ZNF514, NR4A3, ZZZ3, ZNF827, ID4, RHOXF2B, FOXP3, ZNF648, POU3F2, CREB3L4, ZNF239, GATAD2B, ZNF717, PHOX2B, CTCFL, CERS3, ZNF766, TBX20, SMAD9, ZNF182, ZNF121, FEZF2, ZSCAN5B, ZNF440, ATF3, ZNF45, MEIS1, RARB, ZNF749, ZNF320, ZNF577, TFAP2C, ALX4, PIAS1, MAF, HES6, TSC22D3, ZNF501, TTF1, GCM2, TULP1, FOXA1, ZNF714, ZBED2, ZNF549, RREB1, ZNF569, ZFP3, PRDM14, FOXO1, ZSCAN9, HLF, NR1H4, ZNF563, ZNF460, NKX3-1, BATF3, SOX17, ZNF80, MSC, ZNF516, TULP4, ZNF599, SOX18, TCF23, MZF1, BARX2, NEUROG2, ZFAT, DEAF1, ZFP64, LEF1, HNF1B, ZNF568, TEF, MNX1, ZNF208, NKX2-2, ZBTB10, TCF21, TEAD4, GLI1, ZSCAN2, CERS4, HSFX1, CREB3L2, NR1I2, DBP, NKX2-3, NHLH1, ZNF559, ZSCAN1, ZNF562, NSD2, ZNF581, TBX2, ZNF22, ZNF589, NFXL1
